Source: Rummagene, which extracts columns of genes from supplementary tables. Genes are given as human symbols even where the study used another organism, and not in the table's order.

Genes (6): HLA-DRB1, HLA-DQA1, HLA-C, HLA-DQB1, HLA-A, HLA-B
Column: NIHMS62430-supplement-SuppTabNoteRefs.pdf-1-NA12878; NIHMS62430-supplement-SuppTabNoteRefs.pdf-1-CS2-6
Caption: (Figs. 2a, 2b; Supplementary Fig 1). The graph is constructed in three steps (see **Supplementary Note**)

Genes (22): RETREG2, CNPPD1, LCE1D, OR2T35, OR2T10, LCE1E, OR2T27, LCE1F, CIMIP6, MZT2B, SMPD4, NEGR1, LCE1C, LCE1B, OR4F5, OR2T29, ZFAND2B, ABCB6, AMPD2, ALG1L2, ANKRD30BL, URB2
Column: NIHMS62430-supplement-SuppTabNoteRefs.pdf-4-Unnamed_0
Caption: (Figs. 2a, 2b; Supplementary Fig 1). The graph is constructed in three steps (see **Supplementary Note**)

Genes (6): KRTAP9-4, C17orf78, KRTAP9-7, ZNF490, ACACA, OR7C2
Column: NIHMS62430-supplement-SuppTabNoteRefs.pdf-6-Unnamed_0
Caption: (Figs. 2a, 2b; Supplementary Fig 1). The graph is constructed in three steps (see **Supplementary Note**)

Paper: PMC4449272
